Paper: PMC7221188
Gene lists read by software from the paper's tables and supplementary files (Rummagene). Names were converted to human gene symbols, whatever the organism studied; row order is not kept.

Column: fimmu-11-00858.nxml--Molecule
Caption: have been reported to play a role in the regulation of both these events (**Table 1**)  Differential gene expression in cTEC and mTEC subsetsCD205β5tPRSS16Delta like 4CXCL12CCL25CCRL1LTβRAireFezf2RANKOPGIL25IL15IL15RαIL7CCL21RelbSCF
Genes (10): TNFRSF11A, CCL25, IL7, KITLG, CCL21, PRSS16, IL15, CXCL12, TNFRSF11B, IL25
